Gene lists read by software from the paper's tables and supplementary files (Rummagene). Names were converted to human gene symbols, whatever the organism studied; row order is not kept.

Genes (16): TLR4, PLG, MAPK14, EP300, CCR5, CASP3, ACE, STAT3, MMP2, EGFR, MMP9, JUN, APP, ESR1, F2, TNF
Column: mmc1.docx-0-Target
Caption: Multimedia component 1

Paper: PMC7543985
